Source: Rummagene, which extracts columns of genes from supplementary tables. Genes are given as human symbols even where the study used another organism, and not in the table's order.

Genes (22): BAP1, CDK5RAP2, CHD6, CIMIP2B, DPP4, DSN1, EPOP, EPS15L1, FER1L5, GP9, LOC101059915, MEGF6, MIER2, NIT1, PIK3CA, SCAI, SCML1, SPAG6, STARD8, TOR1B, TRIM51, VPS13B
Column: Table_1.xlsx-Sheet1-Unnamed_6
Caption: 3 somatic coding mutations, and Patient B’s displayed an additional 18 somatic coding mutations (**Supplementary Table 1**)  Click here for additional data file

Paper: PMC8421801
